Paper: PMC9948716
Gene lists read by software from the paper's tables and supplementary files (Rummagene). Names were converted to human gene symbols, whatever the organism studied; row order is not kept.

Column: msystems.01098-22-s0007.xlsx-Dataset_3B-Unnamed_14
Genes (17): UQCR11, HK2, UQCRQ, UQCRH, SLC5A5, HK1, AVPR2, ENO1, PTK2B, SDHD, SDHAF2, FBXO43, COX5A, UQCRC2, SDHC, UQCR10, PYDC1
